Gene lists read by software from the paper's tables and supplementary files (Rummagene). Names were converted to human gene symbols, whatever the organism studied; row order is not kept.

Genes (12): SPP1 ACAN GAPDH BGLAP PPARG COL2A1 SOX9 ALPL CEBPA COL1A1 RUNX2 LPL
Column: jpm-12-01620.nxml--Gene
Caption: and 0.02%, respectively which are designated as hematopoietic stem cell markers (data presented in **Table 2**)  Flow cytometry analysis of MSC specific markers in DPSCsCD73CD90CD105CD34CD45HLA-DR

Paper: PMC9605259
